Paper: PMC7444355
Source: Rummagene, which extracts columns of genes from supplementary tables. Genes are given as human symbols even where the study used another organism, and not in the table's order.

Column: etm-20-04-3695.nxml--Unnamed_0
Caption: The 2-ΔΔCq method was used to analyze results (15). Primer sequences are presented in **Table I**  Primer sequences of the genes used for RT-qPCRTarget geneβ-actinIL-1βTNF-αIL-6IL-18IL-10LIFIL6STIL-4IL-13TSG6TGF-β1
Genes (8): IL10, IL13, IL18, IL4, IL6, IL6ST, LIF, TNFAIP6
